Paper: PMC5594424
Source: Rummagene, which extracts columns of genes from supplementary tables. Genes are given as human symbols even where the study used another organism, and not in the table's order.

Column: tilt037504.ww2.xls-dataset_3_53_SNPs-Unnamed_4
Caption: Analytical dataset
Genes (34): GUCY1A1, NOS3, KCNK5, APOB, ABO, BCAS3, UBE2Z, HDAC9, SWAP70, WDR12, PDGFD, CXCL12, SH2B3, LIPA, LPL, SMG6, ZC3HC1, LDLR, EDNRA, FLT1, TRIB1, PLG, PLPP3, MRAS, ADAMTS7, JCAD, PHACTR1, IL6R, MIA3, TCF21, SMAD3, PCSK9, HHIPL1, ANKS1A
